Paper: PMC7699597
Gene lists read by software from the paper's tables and supplementary files (Rummagene). Names were converted to human gene symbols, whatever the organism studied; row order is not kept.

Column: antioxidants-09-01152.nxml--Antigen
Caption: were analyzed using Flowjo software. The antibodies used in the experiments are shown in **Table 1**  Antibodies used in the FACS stainingsKLRG-1CD44IL-7RαCD8CD62LCD4CD3PD-1IL-6IFNgTNFIL-2CD11cMHC IICD40NKp46CD19CD80CD11b
Genes (10): CD19 CD4 CD40 CD44 CD80 CD8A IL2 IL6 SELL TNF
